Paper: PMC5732699
Gene lists read by software from the paper's tables and supplementary files (Rummagene). Names were converted to human gene symbols, whatever the organism studied; row order is not kept.

Column: oncotarget-08-102912.nxml--Gene
Caption: split. With these criteria, only six genes were significant: low expression of ABCD1, CEL, LPIN**2**  Results for lipid metabolism genes that showed significant association with survival both in the TCGA and KMplot.com data setsABCD1ADH1BASAH1CELLPIN2PLA2G2D
Genes (6): ABCD1, PLA2G2D, LPIN2, ADH1B, CEL, ASAH1
